Paper: PMC12068539
Source: Rummagene, which extracts columns of genes from supplementary tables. Genes are given as human symbols even where the study used another organism, and not in the table's order.

Column: HED-47-1726-s001.docx-0-Supplementary_Table_S1_NGS_panel_used
Genes (36): AKT1 ALK BRAF CDKN2A CTNNB1 DDR2 EGFR ERBB2 ERBB4 FGFR1 FGFR2 FGFR3 GNA11 GNAQ GNAS H3-3A H3-3B H3C2 HRAS IDH1 IDH2 JAK2 KIT KRAS MAP2K1 MET NRAS PDGFRA PIK3CA POLE PTEN RAC1 SMAD4 STK11 TERT TP53
